Gene lists read by software from the paper's tables and supplementary files (Rummagene). Names were converted to human gene symbols, whatever the organism studied; row order is not kept.

Genes (5): ABCG1 IL6 CAV1 ABCA1 GAPDH
Column: medscimonit-25-10.nxml--Gene_primers
Caption: Master Mix (TOYOBO, Japan) and specific primers. The sequences of primers are listed in **Table 1**  The sequences of primersABCA1ABCG1CAV1TNF-αIL-6IL-1βGAPDH

Paper: PMC6327781
